Source: Rummagene, which extracts columns of genes from supplementary tables. Genes are given as human symbols even where the study used another organism, and not in the table's order.

Genes (5): GAPDH, GPX4, HSPB1, SLC7A11, TFRC
Column: animals-12-03071.pdf-0-Unnamed_0

Paper: PMC9687050
